Source: Rummagene, which extracts columns of genes from supplementary tables. Genes are given as human symbols even where the study used another organism, and not in the table's order.

Genes (7): ANGPT2 CD274 FAP IFNG SERPINB9 TGFB1 VEGFA
Column: 13073_2020_721_MOESM3_ESM.docx-0-Gene
Caption: biomarker containing seven genes with previously reported association with tumor immune evasion (Additional file **3**)  Table S3. An example gene set related with immunotherapy response

Paper: PMC7045518
